Paper: PMC8340955
Source: Rummagene, which extracts columns of genes from supplementary tables. Genes are given as human symbols even where the study used another organism, and not in the table's order.

Column: fgene-12-627204.nxml--Gene
Caption: cases. The ultrasonic phenotype and diagnostic genetic variants of 37 cases are shown in **Table 2**  Phenotypes and pathogenic variants of 37 cases by WESMYH3ANKRD11COL1A2KAT6BMESP2USP9XFGFR3FGFR2COL1A1HBA2KLHL40; EMDFGFR2; FLNBCOL10A1BMP2TSC2C5orf42SRD5A2ETFDHABCA12ASPMSOX2SALL1ZC4H2NDPAR*
Genes (22): COL1A1, ABCA12, TSC2, KAT6B, SOX2, SRD5A2, USP9X, CPLANE1, ASPM, MYH3, ZC4H2, HBA2, FGFR3, FGFR2, SALL1, COL1A2, COL10A1, BMP2, NDP, ANKRD11, MESP2, ETFDH
